Paper: PMC5614474
Gene lists read by software from the paper's tables and supplementary files (Rummagene). Names were converted to human gene symbols, whatever the organism studied; row order is not kept.

Column: v1.xml-Table_2-Gene_Symbol
Genes (57): LYST OTOF CAV3 AP1S2 LDLRAP1 SPART SNAP25 LDLR SYN1 LAMP2 CHMP4B MYO15A HPS4 VAMP7 HPS6 RAB27A PSEN1 NDRG1 VPS33B SNAP29 BIN1 CAV1 MYO5A VPS13B MLPH CHM TSC2 HFE BLOC1S3 STXBP1 RAB7A HPS3 NPC1 RAB39B STXBP2 HPS5 SYNJ1 MCOLN1 MYO7A SEC23A RAB3GAP1 RAB23 STX11 VAPB CBL AP3B1 PLEKHM1 ARL6 ALS2 RIMS1 RIN2 DNM2 LAMTOR2 HPS1 NPC2 GDI1 CUBN

Column: v1.xml-Table_4-GENE_SYMBOL
Genes (125): SYT14 RAB4B LDLR RAB5C SYT11 CAVIN2 MCOLN1 SNX8 NPC1 OTOF SYT2 GGA3 SYT10 SNX29 TSC2 HPS5 SNX25 LAMP1 AP1G2 AP1M2 SYT17 CHMP4A CHMP4B GGA1 RAB29 LAMP2 RAB2B SNX4 RAB4A SNX21 MYO5A RAB15 MYO15A STAM USP8 RAB41 SYT12 SYT16 SYN1 CUBN RAB31 ITSN2 SYNJ1 STX3 RIN1 AP2B1 RAB8B DNM2 RAB10 STX5 LYST RAB37 RIN2 RIMS1 SYT3 STX12 STXBP2 SNX7 RAB9A SYT7 RAB8A SH3GL3 MYO7A ITSN1 SYTL2 PICALM SYT13 AMPH RAB3C CAVIN1 RAB28 STX6 RAB38 RAB36 CHM BIN1 CHMP4C CHMP6 CBL SNX19 SYT9 SNX16 AP1B1 SNX2 SYT1 SEC23A SH3GL1 STAM2 NDRG1 RAB3D SNX5 RAB43 SYTL1 KIF16B MYO1A EEA1 VPS4B STAMBP MYO6 SYTL4 DNM1 AP2A1 STX17 HIP1 SNX20 CAVIN4 RAB3B VPS13B SYT6 CHMP3 AP1G1 ALS2 STX11 HPS3 MLPH RAB6C AP3B2 SNX27 ARF5 AP1M1 SNX13 STX16 PDCD6IP PSEN1 SNAP91
